Gene lists read by software from the paper's tables and supplementary files (Rummagene). Names were converted to human gene symbols, whatever the organism studied; row order is not kept.

Genes (29): SGCA, DYSF, DNAJB6, TRAPPC11, DAG1, POMGNT2, TCAP, HNRNPDL, POPDC3, POGLUT1, ANO5, TTN, COL6A3, SGCB, PLEC, COL6A1, COL6A2, LAMA2, GMPPB, SGCG, POMT2, FKRP, TNPO3, TRIM32, CAPN3, SGCD, FKTN, POMT1, POMGNT1
Column: ACN3-11-2268.nxml-Table_1-HGNC_gene_symbol; ACN3-11-2268-s001.docx-0-HGNC_gene_symbol

Paper: PMC11537137
